Paper: PMC9732137 (part 10 of 14)
Source: Rummagene, which extracts columns of genes from supplementary tables. Genes are given as human symbols even where the study used another organism, and not in the table's order.

Column: mmc4.xlsx-THYM-target_genesymbol
Caption: Supplementary data 4
Genes (2039): PIK3R2, PPP1R13L, PTPRM, ASAP1, MARVELD2, FGD4, RCN3, MAGED1, ANK3, COL26A1, HSH2D, CYP24A1, NPR1, SIAH2, ZFHX3, RAB32, GP6, HRAS, CD209, MAFF, NPR3, TPD52L2, OLR1, TTR, CYP26A1, PROC, NRP2, PCSK1, LPAR1, NDUFS5, GJB3, WNT1, ATP1B1, CLDN16, CCN2, C3, HR, A2M, CDC42BPB, FBLN1, SH3BP2, COL9A1, MLKL, TLR10, POLA1, IFNGR2, COL6A1, CCR8, IRF6, JAM2, AOC1, ATXN1, IRS2, IGFBP4, GNG12, LDHA, XDH, UBC, RFC4, MMP14, SOSTDC1, MXI1, MAPK14, MIIP, WASL, MME, THY1, ADD2, SSH2, RPS27L, CSF3R, SAMD5, ARRB2, CREB3L1, TNFRSF10C, CD302, PPL, NKX3-2, PLTP, AURKB, SSB, IRAK3, ANAPC10, PPARGC1A, MAP3K3, S1PR2, NANOS1, DRD1, MYD88, CCL19, HOXA5, KCNC1, HEY2, ASPM, PTTG1, RAI14, FANK1, ARAP1, MMRN2, LYL1, TGFB2, PTK7, HNF4A, HTRA1, HCLS1, GP5, ITLN1, KIR2DL4, CTNND1, CCL5, TPP1, DUSP10, CLDN6, ROBO2, ERN1, EEF1A2, SIX2, NCAPH, HECW1, STAT3, FLNB, UNC5B, CTTNBP2, KRT5, SLC22A17, GABRR1, NRP1, MEOX2, FOSL2, CDC42EP3, MAPK13, EPHA4, H2BC11, OSMR, MAL, HCK, TUBA4A, FTL, CXCR1, CDX1, ACTN2, TRPC1, LCN2, DCAF12, ANKRD2, STIL, TEAD4, LCP1, BLK, F13B, GRIA2, UNC5C, ACTC1, PYGL, NQO1, FOXO4, HTR2A, MISP, SLC4A3, ARHGAP5, G6PD, SULT4A1, ARRB1, HLA-F, SHBG, PLK1, HTR2C, GNAI1, IGFALS, FMNL2, NFYB, COL1A2, FZD8, ENPP1, VEGFA, ELMO2, MSX1, RPS21, ADCY6, EDA, MC4R, PROX1, LANCL1, PAPPA, GDF6, PHEX, CLEC7A, MYF6, TNNC1, SFRP1, EMCN, NRCAM, RNASEL, PHC2, CD177, ZNRF1, ENAH, PLSCR1, RAD51AP1, RPF2, ATP2A1, GC, MUC4, TRPV5, KITLG, SHB, ZNF516, ARPC2, GABRG2, CEBPB, CAMK2A, TREM1, DEFA1B, BUB1, PTPRK, MCHR1, RPS24, GPSM3, SMAD9, TEAD3, VDR, GULP1, IGFBP2, COL4A2, CFB, EGF, HOOK1, MVP, MYL6B, PLP2, CKAP4, NMU, CNKSR2, SDCBP, SDC3, CLEC4A, TPK1, SIVA1, NDN, AHI1, SPC24, SHC2, ABLIM2, MAD2L1, BACH1, TNFRSF1A, MYL12A, CXCL14, ITGB4, CENPH, CCR1, GATA4, DEDD2, CLDN1, RPL24, KIR2DL1, CLDN7, KCNJ4, RHOG, P2RY2, FAM174B, GPC1, APOD, PLIN5, SSTR2, MATK, SRCIN1, NEO1, CHRNB4, ITGAL, NOVA1, ABCA4, NRG1, PYGM, UBE2D1, KLRC1, SCN4B, ABCC8, MTA3, RUNX1T1, DSG3, APOB, MSLN, PTPRC, TNS4, AIM2, HHIP, PTPRB, CEACAM3, RNF112, ZWINT, MYL1, GHR, ITGB3BP, DOK5, CORO1A, CAV2, MYO6, COL14A1, TREML1, RARA, INSM1, STK38, SERPINA1, KIF4A, CPLX1, SH2D3C, WNT2, FHL2, TEAD1, IL27, NFE2, AMBP, EYA1, SLC2A1, EDA2R, HBE1, RAB31, CD300LF, NAE1, RCVRN, SYT1, IL10RB, BMPR1A, CDC6, MSH2, FBXO5, CD2AP, PLCG2, PPBP, TPD52L1, CEACAM8, GOLIM4, FBXL5, NRXN3, DCN, AKAP6, EDN3, ACAP1, UBE2T, TRIP13, DAPP1, IL2RB, PNPLA4, MEIS2, LEPR, TRIM72, WIPI1, POLQ, EMP3, DOK2, INPPL1, CCNA1, SPI1, GAB3, CKS2, PTK2, DLGAP5, CLEC4D, ERBB3, ALDOB, WWP2, ADGRB1, SNX18, ASAP2, IRS1, H2AX, NCS1, BMP2, FLOT2, KCNQ2, MARCO, FOXC1, SKAP2, DLL1, HCN4, MAP1B, HNF1A, CTSF, GLI2, NUDT14, CA3, WNT5A, GAB2, MCL1, ABCD3, NHSL3, MID1, RAPSN, IL17RA, EFNB1, VCAN, KLRK1, KRT14, HTR1F, MMP9, FCGR3A, KIF2C, GFRA1, THRB, ELF3, SNRPD1, HIF1A, SKA3, TXK, KRT1, ABCB11, PIP5K1B, SCN5A, NFIB, BTN1A1, SCN2A, HRK, GLRB, P2RX7, CCL13, CDH13, PRSS2, ALAS2, GADD45B, PHF14, KCND2, MNDA, MYO1C, MRGPRX2, MBNL2, MAP2, GYPC, WNT3, CPEB1, FGF18, TSC22D3, BRIP1, BCL2L14, PCSK6, FGR, ACP3, EDNRA, TLX1, CXCR2, EPB41L1, APLNR, NCF2, NTHL1, DOCK2, FOXA2, IFNG, RHPN2, SPINK5, RAC3, FSCN1, OPRL1, RAD51C, CLEC6A, CALD1, DRD2, VSIG4, EGFR, PTPRJ, SNRPE, COL17A1, GNB2, CCNB2, GABRA4, C1RL, ROBO1, CHEK1, RHOB, PBX1, LILRB2, NUAK1, COL5A2, SLC8A1, AGXT, ZFPM2, ELF4, NTS, DLX3, MUC5AC, IGFBP5, FCGR2A, KIF15, MPL, SFTPB, LPAR3, SRRM4, ERRFI1, MLC1, KIFC1, DYSF, FUT2, UBTD2, NFATC4, SERPINC1, CCL2, ADAMTSL1, LNX1, TSC22D1, IL10, TPX2, RBBP8, CPE, DAO, CDCA5, KRT8, NGB, PTPRU, CDCA8, FOXH1, ST3GAL4, NPPC, STK40, NRSN1, CDK6, NPHS1, ADCY2, CACNB2, RAB27A, CAT, ARHGAP39, TUBB4A, SH2D1B, PTCRA, CEACAM6, RHBDL2, TUBB1, SOX2, NR4A2, ASB9, MAP2K6, PDE4A, KDR, COL4A1, KCND1, NR5A2, RNF10, PGC, SMAD6, ABCA3, CLCA2, ACE2, TIMM8A, CSN1S1, PLCE1, PARD6G, CRYAB, CTSG, CXCL13, ZFP36, EGLN2, ROR1, MKI67, PTPRF, CDC25C, NCAM1, PTX3, CXCL12, SORBS2, AKR1C4, LIMA1, RAMP3, ZNF208, CHRNA3, SERPIND1, CXCR4, S1PR4, PICALM, ANPEP, EPHB3, MCAM, HES1, BPI, HDAC11, RYBP, DDIT3, CLDN3, PREX1, KANK2, PILRA, IRX3, ACVR2B, LEF1, MAPK10, ADCY7, NPPB, FOXE1, PECAM1, NR0B2, CASP10, MS4A1, SELE, GRB7, HEMGN, CHST4, ADAP1, EPHA3, LTF, TRAF1, GRB10, LIFR, CD244, IL12B, PARD3B, GINS1, MAP9, GFRA3, BCHE, LMNB2, UNC13B, FANCL, LRG1, GZMB, IFI27, MYB, CNKSR3, CCR2, JAK2, STX3, IRX4, BMX, IL1R1, NHERF2, CCL17, SLC4A1, EPHB6, SLC12A1, ORM2, ALK, DTL, LETM1, MEIG1, HLA-E, PKMYT1, BTC, BCL6, JAKMIP1, TICAM1, SIX1, STMN1, TLR6, IGF2R, GJA5, LEP, HIP1, DNMT3L, COL11A1, HGF, JAM3, MAF, NET1, MAP7, SFRP2, TIMP1, RAPGEF4, PEBP1, LMO1, FOXO6, FN1, S1PR5, TTK, DSP, TH, CASP14, BAIAP2, FCN2, CRP, NTNG1, LGR5, SCNN1B, ADAM19, GLI3, COLQ, LINGO1, LSP1, MLF1, ST8SIA2, RGS19, QSOX1, KCNJ8, PALLD, DUSP1, WFIKKN2, CHGB, LRP5, FLT3, S100A4, CAMP, SELL, YBX3, UBN1, CTSE, ARL1, ALOX12, EME1, TLR1, RAD54B, PIK3AP1, USH1G, SLC6A3, AR, TNFSF13B, FCGR1A, TLR5, KCTD1, CHRM3, HMOX1, PODXL, PCNA, LRP2, ITGA7, USH1C, CLDN4, GJB6, IRF7, ATRNL1, FXYD6, HAP1, FGF5, UGT2B7, PKP1, GFI1B, PLEKHG6, CDKN3, CLEC1B, PFDN4, HK2, SMC4, HDAC5, FCAR, ZHX1, CALML5, KCNJ2, SELPLG, DAPK2, PBK, PTPRE, FBLN2, BMI1, CD34, LSR, S100A9, RPL26, PCDHGB1, LMTK1, CD22, RASSF1, BID, PKIA, CORO7, FES, FBN1, INSRR, AGO2, KCNQ3, ISG20, CDT1, ARHGAP26, FHL3, SLC9A3, NOX1, INHBE, EPHX1, RPL31, PPP1R1B, TLR2, FUNDC1, SOCS3, PARD6B, FGB, CHI3L1, MGRN1, RPS29, GJC1, SULT2A1, CD19, UNC5D, FBLIM1, MST1R, YAP1, S100A8, DNM2, GYG2, CEBPD, SLC12A5, CKM, SLIT2, TSHR, OSBP2, CDK1, SNRPG, KRT7, MYO3A, PLCB2, ITGB3, HP, PCDHA1, SCUBE1, CRIPTO, H1-4, BUB1B, SERPINE2, WIPF1, MNS1, NOD2, ADAMTS12, TOP2A, SAT1, FGF12, PLXNA2, FCN1, ABCC9, SIGLEC9, PYCARD, PIK3CD, GDF9, SFN, RPL36, TRPM2, PF4, PINK1, RASD1, EDAR, SLC7A2, MYL2, ITM2C, FRK, PTGER3, HSPG2, COL2A1, GNA14, SIGLEC7, ADAM12, BCL2A1, KIT, REPS2, CCL3, CENPQ, NR2E1, SOCS6, MSRB1, CYBB, RGS14, TNFSF10, NUF2, IL12RB2, TGFA, MMP12, MTCL1, RBPMS, SPTA1, KCNH1, SPTB, MICAL1, C4B, SIRPA, ID4, ORM1, IGFBP7, TRPC6, SNCG, RIMS2, RAMP1, FSHB, RPE65, FCGR2B, BCAR3, IL18R1, ERF, ZC3HAV1, CFH, CXCL5, CYP19A1, NINL, TYROBP, F2RL1, PPP1R15A, WT1, NME1, APOE, KLF6, MAPK8IP3, FBLN5, TNS2, MMP3, KRT18, PDK1, CCL22, SGCA, FXYD3, ASGR1, EFHD2, KIF24, CTSD, PKP2, SCTR, SLC1A2, HBB, FASLG, DAG1, FCGR2C, NDC80, SCG3, RAG1, GZMA, USP3, IL16, ANKS1B, LOXL3, ITGB7, SOX1, SEMA3A, TSSK3, TNFAIP6, KNG1, CDKN2D, CNTFR, FREM2, THOC5, ZFHX4, SETMAR, GBA1, FKBP8, NLRP3, FERMT1, VASP, HSD17B11, C5AR2, UBE2C, RNF144B, ADRB2, HJURP, DST, SNAI1, ASAP3, LRRK2, IFNGR1, DGKG, TYRP1, P2RX1, KRT19, EPCAM, KLRD1, RGS3, MAP3K5, HOXA10, CEBPE, SMARCD3, EFNB3, S1PR1, RABGEF1, CTSS, MARK2, MYO1B, EFEMP1, FCGRT, LYN, XRCC2, RPS17, USP26, ZC3H12D, TBKBP1, PRKCB, SOD3, SYDE1, HAVCR2, RAD51AP2, TFAP2A, ERCC6L, MEP1B, AXL, H2BC26, NTF3, ICAM3, PSTPIP1, NFIA, ZNF503, PON1, EDARADD, SRGN, PCK1, MAGI2, KHDRBS3, SOD2, RAP1GAP2, ESM1, BEND5, PLG, LTBP1, ARNT2, PCLO, TOM1, LIMCH1, CDC42EP4, JUNB, CRABP2, GATA5, CENPE, TRIP6, TANC1, FGL1, COL25A1, EMILIN1, KIF3A, MMP10, DLGAP2, RMI2, S100Z, RTN4RL1, RRP15, NR1H4, F3, GNG2, POLD2, KIR2DL3, CDH5, AZU1, DOCK1, NPY5R, LASP1, IRS4, VWF, ABRA, SAV1, GNG13, FPR1, CLDN8, EPHA5, SMAD1, PAWR, GNB3, KHDRBS2, DUSP19, RARB, MYCN, RAB25, KIF23, ADM, PRRG2, HRG, PITPNM2, RIPK3, FZD1, PITPNM1, POR, PTPRD, NGFR, RILP, ITGAM, SNRPD2, MPDZ, HEYL, OPRK1, MC2R, GTPBP1, NOXA1, SLC41A2, NUCB2, MEIS1, ORAI1, ZNF239, PRF1, TPM3, HCN1, PEX5L, COL6A3, RANBP10, C5AR1, TRIM47, GAST, LTBP2, ACTA1, RPH3A, GCG, GK, NPM1, MAP3K11, COL4A6, EPB41, DEPTOR, LYZ, ARID3A, MEFV, FURIN, H2BC17, EREG, BMP4, TRPC4, LAD1, LRRC4C, PPFIBP1, SH3GL3, AQP2, SCIN, NDUFS6, PELI1, ZEB2, ODF1, EMILIN2, RASSF2, CRIP2, WNT4, SCUBE2, ARHGEF17, ZC3H12A, GCM1, MAFG, ROR2, S100A13, MYO10, MATN3, EFNB2, ADGRL3, SERPINI1, NLRC4, FGF16, GSC, KLRC4, IDO1, PTPN3, PITPNM3, COL5A1, MECOM, CYS1, DYNC2LI1, MACROD2, MAP1A, SORCS3, TGM3, TCF4, MELK, APOA4, PI4K2B, KIR3DL2, APP, SYNC, NCAPG, CDCA2, TNNT1, TCL1A, SEMA4D, FOXN1, LPAR4, IL2RG, PRG2, NEB, TNF, CCND1, CDH2, GABRB2, ACAN, NRGN, CLEC14A, GPR39, GLI1, CCL4, REM1, DNMT3B, CCL11, SEMA3F, CCR3, BAG3, TRIM25, VANGL2, HHAT, COL7A1, MAPK3, IL1RN, PRH2, GRIN2A, TAL1, MYBPC1, FKBP6, USP15, PLEK, CABLES1, DYNC2H1, DAB2IP, CLDN19, NR5A1, CASR, KCNJ5, MSC, COL6A2, DES, DOK1, CMTM8, CENPA, BHLHE41, AKAP13, KCNJ3, ACOT7, MTTP, NRG2, GRHL3, PCSK1N, HVCN1, CCNB1, TSC22D4, STOM, RBP4, PLEKHG5, TLR4, NHERF4, TNFRSF8, FZD10, CD180, GRIP1, EXPH5, DENND3, SH2D4A, APOC3, APBB2, EFS, CD14, VIPR2, CNOT12, ULK1, AFP, CD24, GPR37, PKP3, MAGEH1, STMN2, BCAR1, KLHL2, PTPRZ1, GRIN3B, KRT31, HBG2, SMO, SORL1, GP9, TM4SF1, MAPK8IP2, ANXA1, MIS18A, FAIM2, POLR2K, HIC1, PALMD, CASP8, ACTN3, HSPA6, LYPD3, SHC4, SOX4, IGSF1, TG, SH2B2, CDK5R2, HBA1, ORC6, SLC6A1, GFAP, PTTG2, MSTN, GCA, CYBA, PACSIN3, DLGAP1, FSTL1, CASP5, NEFL, ANKS4B, NOX5, CAPN3, GINS2, RAB7A, WWOX, TSPAN12, PCSK9, BCL11A, CSF2RB, UGT1A6, LRP1B, HLF, TGFB3, LGALS7B, NUPR1, CACNA1B, ASGR2, PFKFB4, VAMP1, AMOT, FCER1G, LAMA1, ELMO1, TRAIP, SDC1, FZD7, ZYX, IL13RA2, COL1A1, PTGS2, TWIST1, EXO1, ITGA3, MYH7, FTH1, MCM2, MAK, NPR2, TNR, GABRR2, CHRNA1, AVP, PLEKHA6, VIPR1, SHROOM3, CLEC5A, ARHGAP29, DSC3, REN, FST, FGF2, PLA2G2A, RTN4R, BNIP3L, CHRDL1, NARF, PALM, RHBDF1, PRL, SPC25, LAMC1, KCNJ15, TMOD1, TNFRSF21, CYP3A5, PARP4, C3AR1, IRF2, ALOX5, BCL2L10, NES, LZTS1, NR2F6, TLR8, SLC19A1, CCIN, WBP2, CHMP4C, BDKRB2, CTTN, USHBP1, HSPA1B, NCAN, ADA, CHRNA9, TCAP, SCARF1, SPRR2A, PAK6, SERPINB5, EPHA1, PARVA, DEFA3, STRA6, KRT27, APBB1IP, LMO7, ZNF382, MMP7, ZDHHC3, RGS20, FZD6, MYH10, UGT2B15, STXBP1, GAP43, TIMM13, NDEL1, LTK, IL10RA, RASD2, EVPL, DISC1, PFKFB3, PDLIM4, RPS6KA1, UPK3B, DNAAF10, NTRK3, CAV3, PKP4, RDM1, MPO, CD163, CACNA1C, RAF1, STAB1, ITGB2, PIK3R3, CDC45, GPNMB, HLA-B, UNC5A, CCR9, PTN, KIR2DS4, TENM4, PLXNB1, MFAP2, NGF, GABBR1, ZNF750, PIM1, VHLL, RNASE2, ASIC2, RHOD, CCL21, GALNT4, CCDC17, CPB2, COL3A1, DIXDC1, FOS, UBD, NPHP1, DDIT4, LILRB1, MAGI1, UNC119, HOXC8, PNRC1, CTSV, STXBP2, REG1A, MMP2, S100A11, SMAD5, F2, GIPC1, SEMA4A, FLRT3, COL23A1, CA6, SPRED1, SIM2, ARHGAP32, AHNAK2, JAK3, PIP4K2A, RASEF, KRT82, TSPAN1, CAV1, LRP6, NOX4, CCL18, KCNN1, PRKAR2B, NR1I3, PDLIM2, FBP1, TLR9, BDNF, FOXA1, HEY1, TEF, KLRB1, CLEC4M, FOLR1, BCAM, SOX9, TLR3, LRP4, JAG1, EHD1, IL1RAP, GRM7, C1S, FLI1, FERMT2, TNFAIP3, BCL6B, BOC, JDP2, PCYT1A, BGN, KIF20B, BEX4, MYBPC3, ID3, CALCR, SLC6A12, MAPK4, F5, AXIN2, AMPH, HBZ, CREB5, SIPA1, MBP, CYTIP, BEST1, NME7, SYT6, GYG1, RPL23, SORCS1, AHSG, HMCN1, KCNA4, ROBO4, CNTN1, SYN2, FOXG1, MICB, PLA2G4A, BMP7, KISS1, TNFRSF10D, PTPN21, PRDM1, FGF10, KREMEN2, SGCB, IQGAP1, TPBG, KIF11, VWA1, ADCY5, S100P, KCNE1, TIMD4, DLX5, SPTBN4, MUC7, LOXL4, APOH, CCNA2, AGRN, GNG4, PTPRS, PRKD1, EPHA2, STXBP5, LUM, FEN1, RUNX3, SRGAP3, CNTNAP2, ERBB4, GNA11, CCL25, PRAME, CYP7A1, CYTH1, GPC4, TFAP2C, PRICKLE2, CGA, RAB11FIP1, SMC2, CDC25A, EHF, NPPA, ZNF746, CEACAM1, LBP, CDH10, ZNF300, TP63, DEPDC1, PALD1, ADCY1, PTPN6, SIGLEC10, PDGFA, PGF, SPTBN2, EFNA5, CD33, MET, EFNA1, RTKN, PPM1F, GYPA, CDC20, KSR2, EPB41L2, CA9, PMCH, SYT7, TNFRSF13C, SPAG16, HPN, PEX5, DMD, FAT1, DLK1, CAP1, MYOT, ALPL, SHANK2, RFC3, AGFG1, TNIP1, SERPINA4, TBXAS1, CD248, CDK5RAP2, ETV1, MTUS2, SLN, DNAJB1, OSM, ANXA11, TRPA1, GNG10, NCF1, MYO9B, NOS2, HBEGF, RAP1GAP, MDK, HOMER1, PLAT, PAX9, CLEC4C, BMPR1B, ADAMTS13, WWC1, HSPA2, KIF18A, XKR5, NLGN4X, MLXIPL, TNFRSF1B, IL1R2, TRIL, NGEF, STAT5B, CASP1, ITGB8, PLK3, GTSE1, ASIC1, GRHL2, ZBTB16, CSPG4, COL4A5, CCL8, EPOR, PRTN3, AGR2, CCRL2, THBS1, RAC2, LGR4, EPB42, CHST11, TNNI3, DCBLD2, CD226, TJP2, SLC10A1, SGTB, ABCC3, TLN1, TJP1, CDON, BHLHE40, CRB3, RGS2, GPHN, RPL7, APOA2, MCM4, CFLAR, RGS12, PYDC1, H2BC18, EPPK1, PRKCG, STRADB, CD44, ELANE, EPHA7, KLK2, IER3, PDE4B, REL, PIR, F13A1, IRX1, PLA2G4D, PHLDB2, NLRP1, LAMB1, CR1, UPK1B, IGFLR1, CD3D, PRKCD, LAMA5, CD37, GIT2, CD93, GJB2, DOK3, NUMB, RIT1, PARD3, S100A6, UCHL1, MCM10, PTPRG, PTAFR, GADD45A, NHLH1, RNF130, MDFI, OLFM3, MSL1, SLC6A2, OSTF1, RASSF5, IGFBP3, APAF1, MYO1D, GGN, PLIN3, KCNA2, IL12RB1, ARHGEF1, THBD, RGS18, KCNAB2, FHOD1, TNC, IRF5, SH3RF1, PCGF2, FLNA, SNAI2, NDRG2, SPSB1, GDF5, ANK1, MOCS2, ATG9A, VCAM1, GAS6, VIM, SPRY4, RBP1, ITGA5, GPLD1, KCNH5, FGFR3, RNF43, DDR1, SNAP23, CFP, PLXNA1, PAXIP1, PGK1, RASIP1, CBX5, RAD51, EPHA6, H2BC21, MFAP4, HOXA7, SCML2, ABI3, KIR3DL1, CCK, KCNAB1, LST1, ESRRG, PLAUR, PXN, SNCAIP, CRTC2, CARD8, MMP15, RPS3A, RIPK4, POU2F2, FGFR2, SCNN1G, OIP5, MKNK2, CD8B, RGS4, STC2, AJUBA, STAP2, TAT, ADORA1, CD55, CACNA1E, CTF1, CD300E, OBSL1, LSM3, STK4, EFNA3, FGG, PREX2, ITGAX, F11, LGR6, UBXN2B, SPAG6, GNAI2, SNCA, TNFSF11, NKX2-1, SERPINB1, FPR2, CTRB1, PHGDH, CLEC4G, NHLH2, RLF, CASP4, FAP, CXCL8, KIF1B, FLOT1, TRIM21, CKB, STX1A, CXADR, VAV1, KIF20A, GJA1, NOXO1, EMID1, LCP2, MAP1LC3B, P2RX2, GABARAP, MALL, UACA, CAB39, IL17RE, CDC34, LGMN, COMP, IQSEC1, PAG1, FZD4, SERPINF1, FBXO43, TSPAN15, MYOC, LRCH4, PPIC, EYA2, FBXL2, LPA, HHEX, SELP, CARD9, LY96, PIK3CG, TRIM63, FRAS1, ARPC1B, JAG2, BASP1, ITGAV, UHRF1, TACR1, PAK1, CENPU, GABRA1, F7, ZBTB20, ORAI2, HSPB3, KRT36, ID1, OMD, MAP3K8, PTGER1, RIOK3, TRH, TGFB1, ITGA2, CDH4, ABI3BP, PTK2B, DHRS2, RPS7, CDH1, OXTR, ECSCR, PAX3, PNPLA2, HLA-A, MAP2K3, FBXO2, HAVCR1, ITIH4, PTEN, USP2, LY86, IL4R, C4A, SALL2, MYOZ1, DMTN, PGLYRP1, MYH2, CDH3, MS4A3, HSPA1A, CSDC2, HMMR, CADPS2, KLHL1, S100A1, DSG2, SPRED2, SLA, GAS7, SORT1, EZH2, CSNK1A1L, KLF5, FGF8, NUCKS1, PDPN, NTN1, CHRNA5, BIRC5, SH2D1A, DDN, TRIB1, ACVR1C, FGF7, IL1B, CD3G, ARHGDIB, PRAM1, CPEB4, KRT17, ITGA6, TREM2, LMNA, CDKN2A, CEP55, TP73, MKNK1, SDC4, HILPDA, E2F8, HIF3A, IRF1, TCF12, KEL, NOTCH3, VEGFC, KCNQ1, JUP, CTNND2, NCR1, SRY, RXRA, GATA1, CD40, VNN2, FGF17, PLEKHH3, INPP5D, ITGA2B, ASCL1, KLF1, CNKSR1, KIF7, PAX6, ELAVL4, RAG2, P2RY10, SCUBE3, DLG2, DIRAS3, AREG, DMC1, CBL, HRH4, AMPD2, PRKAA2, VMP1, PTPN13, ACTN1, ARHGEF15, PDLIM7, CAP2, LGALS3BP, DBP, NALCN, NCF4, AKAP12, GPC3, CD36, APBA1, TACC2, FGF23, PTPN22, ALB, FOXI2, XK, PER1, ETV5, TNFRSF11A, LPAR2, BTK, GABARAPL1, CKS1B, TBX2, WAS, IL5RA, TFEB, RAB38, MSN, IRAK2, TIMP3, SV2B, HSPB7, BCL3, G6PC1, SLC5A1, ALOX5AP, COTL1, TUB, TEAD2, ZBP1, WWTR1, NKX2-5, MAPT, FBXO40

Column: mmc4.xlsx-UCEC-source_genesymbol
Caption: Supplementary data 4
Genes (890): ALPL, RECK, FUT2, RECQL4, ITPR1, FERMT2, NKX2-1, LAD1, PDGFRB, CCL7, CFL2, CD34, C1QA, FLI1, S100A7, CAMK2B, SCGB2A2, NR4A1, ACP3, SLC2A1, CRYBB1, CDKN3, SERPINA10, DIAPH3, RPS6KA1, SPA17, CHRNA1, SPINK5, HNF4A, KIF23, RAB23, ROS1, NDC80, AQP2, UPK3B, GRB14, DLX3, ACTA1, CXCL5, BCL11A, MUC7, TWIST2, DMD, FGF10, MMP1, SPAG5, LHCGR, IL1R2, PGC, RSPO2, CP, LHX2, IL23A, ORC1, FZD4, ARX, LYPD3, HSPB8, ADM2, KLF2, CDH23, RHAG, EPHA5, LAYN, GCM1, CDC25A, FGF7, MUC20, NR2F2, HNF1B, CDH6, COL9A1, LRRK2, NDN, GSN, TP73, MCM4, PAX8, FRY, NTRK1, P2RY6, TRIM71, CCL8, VDR, SPINT1, LIPG, AURKA, DSC2, PGLYRP4, KISS1, CDON, AKAP13, PKP1, CALCA, BIRC5, H2AC20, FAT4, CCR3, ISG15, AREG, OPRD1, BDNF, ATRNL1, RAB3B, F11R, PLEKHH2, NKX2-5, ABCB1, EGLN3, ADCYAP1, TXNIP, CXCR3, DTL, JPH2, DBI, CCL28, MMP3, CCKBR, ZIC1, ANK1, FBN2, SLC2A4, MCHR1, NME1, UBD, BST2, MKI67, IL1RN, WWC1, PKNOX2, CMA1, GABBR1, ADIPOQ, HOXD13, FZD9, MEIS2, NLRP2, PPP1R3C, FXYD1, FGF19, FCGR1A, AOC3, BLNK, TPSAB1, SVIL, UPK1A, DEFB1, IRF6, ERBB3, PTGER2, MAPK10, BOC, AMBP, SEMA3A, ELF3, UBE2C, TEK, MYBL2, FZD5, CD3D, CCR6, PIGR, CASR, CLCA1, EDARADD, KCNJ15, VIL1, GALNT15, PAPPA, MCM2, PLK4, CACNB2, TRPC3, GPR17, TNFRSF9, USP17L2, COL5A1, EPHB2, TNNT1, DDN, CLDN5, ASB2, PKMYT1, CCK, SOX18, CD79A, P2RX7, MYOT, CRYAA, CCNE1, LAMC2, CCL3, ACKR2, KCND3, S100P, KRT18, INSM1, MSLN, THBS1, CXCL9, FGF8, MMRN1, PKD1, SFTPD, BMP7, BLM, TSPAN1, MMP10, GJB3, RIPK4, NR2F6, NHERF1, PTGFR, BUB1, PCSK1, SNAP25, CDKN2A, HLF, MDK, PMAIP1, CHEK1, CCL18, KDR, S1PR3, CHRND, GNAO1, FLNA, TIMD4, MMP9, NR0B2, KLF4, FANCD2, EFNA4, GDF6, PAK3, SORBS1, FLNC, RASA4, AXL, CDX2, RGS2, CENPE, CTSG, EZR, RYR1, KLF1, EBP, CDH13, ITGB7, DCN, PTPRB, POLQ, GPRASP1, LRRC26, IKBKE, RAD51AP1, PRKCG, EFEMP1, PRC1, SPC25, NTS, SERPINB5, HMGA2, MAP7, ERBB4, SFN, MUC16, CDC45, MYOCD, H1-2, ABCC8, WNT9B, GRIA3, SOX9, RSPO1, TIE1, HOMER2, FCGR3A, MST1R, NEDD4, ALK, FCN2, AGRN, ADAMTSL1, IDH2, IDH1, PMP22, MAP3K12, CCNF, S100A8, IKZF3, ITGA5, KCTD1, PRL, CTSS, HTR1E, CXCL10, PROC, SIX1, CLDN16, GABRR2, NEFM, MELK, HABP2, PALLD, PTPRO, NMU, MS4A2, CDC20, CACNA1C, STAT5B, DCX, RAB27B, TSSK2, WSB1, HTR6, RUNX1, ERBB2, EMID1, TSPYL2, SYK, KCNG3, CCNA2, PAK6, CITED2, EDNRA, GAS1, TGFBR2, TRPC1, WNT7B, PTGDR, SSTR3, RLBP1, SCGB1A1, APOE, SYT1, NPFF, CCNB1, MAP4K1, SPRR1A, COL17A1, IL12RB2, KRT1, TNNI3, EDN2, FGF2, CCL25, TGFB1I1, PLXDC1, TM7SF2, PTPN6, ANGPT4, CLDN7, CXCR4, CTHRC1, PRKCZ, ANGPTL1, IL12B, UBE2T, PLA2G10, EPHA3, TPM2, GNGT1, IL2, GNA15, SCNN1A, PER1, IGFBP5, CALCR, MSX1, JAKMIP1, HIC1, AVPR1A, GJB6, PRLR, KCNG1, ADORA1, USH1C, TPSB2, PNLIPRP2, SYNC, UCHL1, SPTA1, CAMP, FOXG1, LYZ, NUF2, CDK5R2, MCM10, HAND1, SPDEF, MYOC, DUSP1, PKP3, TBX3, EME1, TSHZ3, TRDN, TRPV6, PTGER3, RNF112, HNF1A, TFAP2A, TJP3, KCNJ16, VAV1, HTR4, CCNA1, CCL24, GALR2, NUAK2, SCEL, CXCL8, MUC13, CLPS, GRHL2, CCIN, SPTBN2, GRB7, HES6, MYCN, CASP14, PSD, PDZK1IP1, LIN28B, CACNA1H, HTR2A, MYLK, LIPH, BCL6, TIMELESS, ACTN1, RFXANK, NEXN, FGFR3, RRM2, ADRA1D, CHGA, GINS1, ASIP, MMP15, TACR2, IL2RG, SKA3, P2RY4, PITX1, CXCL12, FANCA, NMUR2, SRMS, WT1, CCNB2, CKS2, PGM5, PHLDB2, COL6A1, KLK6, KIF20A, EREG, DRD5, PIWIL1, LRP1, FGF16, HJURP, CD70, GAS6, GDF7, NGB, JAM3, GCG, PTGIS, MC4R, APOC2, UTS2, SOCS2, POU2F3, ZEB2, WNT7A, CCL17, PDLIM7, GJB1, CAV1, F10, SPC24, EYA1, OCLN, GHR, AMPH, UPK1B, RAD54B, TNF, PAX9, F2RL1, KRT8, MRGPRX2, MIP, CGN, EPCAM, EPAS1, HTR1B, NEK2, KIF15, SNAI2, SNCB, ANKS4B, CNGB1, TPM1, COL14A1, GNRH1, RACGAP1, ACKR4, CLDN19, PBX1, HRC, VIP, GLI3, COL2A1, BACH2, FOXM1, NGF, TRIM9, GLI1, KCNB1, ACTN2, SERPINB4, STXBP6, ONECUT1, CCR10, MAT1A, NFE2, ECT2, PTK6, PPP1R14A, CKS1B, GDF15, NEFH, LRP2, GJB2, TNNI3K, CENPF, GDF5, APOD, HOXD3, FGF9, LTF, EBI3, CXCL11, HGF, MICAL3, CAV3, PPP1R12A, CDCP1, BMPR1B, UHRF1, SHCBP1, SPP1, ANPEP, MYL2, TGFBR3, WNT2B, CNKSR1, PDIA2, BRIP1, F12, IL16, NOXO1, AKT3, NLRP7, LHX9, WNT10A, PKD2, TRIM36, IL1B, ITIH3, CCL20, TAL1, NFKBIE, ADRB2, TRAIP, SHH, GH1, HSPB6, RAD51, LCN2, CCL14, FOXP3, TGFA, NPPA, CXCL13, SLPI, MYB, CCL5, PPP1CA, ELANE, SOX10, RUNX3, KY, EPHA8, NPY1R, MAGI2, CDK1, FOXP2, CIDEA, E2F7, CD300LF, ABCC9, HTR2B, HAND2, NOTCH4, HOXC13, PDCD1, FGFBP1, MFAP4, DSP, KIF2C, CD19, CABP1, MPDZ, CDC6, CHST4, ABLIM3, CA8, TTK, PSMB3, SCGB1D2, TGM3, GLI2, ABCA4, KCNIP2, BAIAP2L1, GATA6, CXCL14, NTRK3, NR5A1, P2RY1, ADRB3, MFAP2, P2RY2, RPE65, CDH18, CD80, CTSE, E2F2, S1PR1, EPS8, HILPDA, CASQ2, EPO, WIF1, PLEKHB1, MUC1, CTNND2, CEACAM6, ACTC1, COL26A1, ONECUT2, NCAPH, TRIM63, DMPK, SPINT2, CD38, PNLIP, GRIN1, PYY, CLDN3, DLG2, ITGB6, APBB1, CALCB, F8, NR1D1, ST8SIA2, CLEC6A, FANCI, CAPG, GRK5, CDT1, EXTL1, EHF, LBP, L1CAM, HLA-DMB, NOG, FOXA2, TIMP3, H3C15, TNFSF9, TRIB3, FBXO32, ALPI, SMTN, MAFA, S100A1, MUC4, ROPN1, HMGA1, HAVCR1, ENPEP, MX1, NFASC, AOC1, CTLA4, ERG, LDB2, MAF, CEACAM8, RYR2, RORA, CIDEC, KCNMA1, ZEB1, RNF43, TRPC4, ITGA7, CDK5, FHL1, KRT5, GLP1R, PLK1, VTN, PGLYRP3, CAV2, GZMB, KIF4A, EBF1, FBN1, PBK, PDGFRA, FOXO1, CALR, RCC1, NCAM1, ATP1B2, PRKG1, DES, SNCA, DSG2, RSPO4, FZD10, IL1A, LILRB4, MAD2L1, KNG1, WNT11, SLC8A1, COMP, FLT4, KCNMB1, LMX1B, GRIN2B, GRIN2A, GRM7, KPNA2, CIT, INSRR, EFNA3, LIPF, TGFB3, CHST9, C4BPA, EDAR, SLC26A9, PAX5, CDH1, E2F1, EDN3, LMCD1, KCNJ8, SOX2, PRLHR, SCIN, ORC6, INS, EPHA7, TRIP13, EFNA5, AQP5, CENPH, PI3, CR2, VAV3, TRPV4, FGF18, FGF20, CLSPN, AIFM1, AGTR1, DPP10, SH3RF2, CBLC, MET, MEF2C, ZG16B, SETD7, MMP7, JCHAIN, PTPRT, GABRR1, SFTPC, TLX1, MAP2K6, MMP12, CXCL17, TTYH2, ST14, GINS4, EEF1A2, TGM2, TBXA2R, CDCA8, HOXB1, PHOX2A, EZH2, CTRB1, BCL2A1, CDC25C, S100A9, EFS, AURKB, NGFR, PLA2G2A, RCAN3, PKM, NID1, LMTK3, PTPN3, EYA2, EFNA2, H2AX, TNNC1, IFNG, PAX2, HNF4G, MYO10, KANK2, HLA-DQB2, CAMK2A, FOXA1, KCNA5, TPX2, BRCA2, LAMB3, SERPINA1, BCL2L14, WNT3A, GNB3, SCG3, BUB1B, LAPTM4B, PTPRJ, RBP4, CENPA, JAM2, FBP1, PDZK1, GAL, NR0B1, GATA1, LILRA4, PTGDR2, MECOM, GAPDH, HSPB2, CALML5, MITF, CSRP1, CNN1, F5, ZBTB16, SERPINA5, LPP, SYTL4, KLF5, ETV4, HRH3, HECW1, FKBP5, CNR1, LPAR4, ANGPT1, CFTR, ADRA1A, KLK5, PRSS21, PKHD1, RUNX1T1, SKA1, TBX2, KCNH2, EDNRB

Column: mmc4.xlsx-UCEC-target_genesymbol
Caption: Supplementary data 4
Genes (985): FANCD2, KLF2, LPAR2, ABCB1, JAM3, CAV2, SPC24, KLB, CDC25C, DES, TSPYL2, PHOX2A, HAND2, CAV3, HAVCR1, ECT2, NDUFS6, TRIM9, HGF, SVIL, GLP1R, CMA1, PGLYRP3, NR2F2, CFTR, GREB1, VAV3, KCNJ8, KRT5, TMEM47, CENPF, GLI3, SERPINB2, TOP2A, SCIN, SNAP25, GRIN2A, KCNJ16, KNG1, RASA4, ONECUT1, GJB1, PAPPA, GDF6, CD8B, SPAG5, EFNA5, F8, CBLC, ALDH1A2, CITED2, TRPC4, ACKR4, EPS8, TGFBR3, WT1, STXBP1, SYTL4, MMP1, TNS2, SERPINA10, NCAPH, PBX1, BUB1B, ARHGEF6, LMX1B, WNT2B, TRPM1, H1-2, AOC3, PROC, FEN1, BAIAP2L1, CACNA1C, CXCL12, FBXO32, CCNA2, FSD1, CIDEA, ANGPT4, SPTBN2, ALDOB, MYOCD, MIP, TPSB2, LILRA4, PTPRB, SIT1, KANK2, MAD2L1, GRB7, ZIC2, ACKR1, CBS, CLSPN, RGS2, CCNF, EFNA4, GHR, RAB3B, FERMT2, IKZF3, HSD3B2, SERPINB5, SLC2A4, ERCC6L, CDCP1, KCNA5, MYL2, AXL, IL12B, CCNB1, GAS6, MYLK, RAD51, ITGA7, CTNND2, TBX2, UGT1A10, PLXDC1, CCR6, C1S, GZMB, POLQ, NPY2R, HTR4, LRRC26, CEACAM8, PKM, TFPT, TACC3, TRPC1, SLC9A2, JAKMIP1, SORBS1, LAMC2, FOXA1, TUBB4A, PDLIM7, KCND3, SLC8A1, RHOJ, XDH, IGFBP5, CUX2, GLI1, FLT4, CCNB2, PKHD1, KCNG1, SNCB, GNA15, ORC6, SOX9, KCNMA1, CCDC80, FOXN1, LTF, RYR1, F5, SPINK5, OTX1, DHRS2, CCNA1, PPP1R14A, FEZ1, EPAS1, NPFFR1, GAD1, AMBP, S100A9, BMP7, MMP10, UGT1A6, TRAIP, AQP5, ACTC1, MYB, FBN2, CDCA8, MEF2C, NUSAP1, SFRP1, ERBB2, LBP, F2RL1, STEAP3, MDK, GTSE1, RORA, TIMP3, APBB1, NUP210, PCSK9, FKBP5, DACT3, DMD, EYA2, COL5A1, PMAIP1, PNLIP, DTL, PDZK1IP1, FZD4, KCNH2, MSLN, TIE1, KIF4A, LYZ, ABCC8, LHX9, CTSG, CBFA2T3, NLRP7, DCHS1, PSMB3, GRIN2D, UGT2B17, MCM4, KRT27, PKD1, NFKBIE, LRRK2, PRSS21, KCNB1, SLC15A1, CXCR4, SCNN1A, OPRK1, FGFBP1, MMP7, BIRC5, NMU, TNFSF9, AFF3, CALCR, RNF43, CXCL6, RASEF, KCNJ15, IL21R, EMID1, COL4A5, CDH13, GRID2, CHRND, LMCD1, PKNOX2, HOXB9, CYP26A1, SOX10, FUT2, ST8SIA2, LDB2, MMP9, PTPN6, PGC, PRKCZ, IFI27, CNN1, NEFH, RCC2, KLK5, CHST9, CCL20, TUBA1C, MPDZ, GEM, FOXO1, EDARADD, LTK, EDNRA, MLXIPL, NKX2-1, GNG7, UCHL1, MS4A2, TBXA2R, DSG2, ZEB1, DSP, KY, TERT, EHF, FGF7, GINS2, OPRD1, ACP3, COL6A1, STAP2, HOMER2, ACTN1, CASR, SETD7, ENO1, S100P, CHGA, VIL1, MYCN, STMN1, PPP1R12A, SNCAIP, VEPH1, GRB14, GATA6, HRC, SPTA1, MAPK10, HOXB1, CEACAM6, NEFM, UBD, TTYH2, EYA1, PDGFRA, PKD2, FGFR3, APOE, CLDN5, PALLD, EXO1, NMUR2, FAM174B, PTPRJ, HNF1A, SOX2, CDK5R2, KRT2, IDH2, HMGA1, PIK3AP1, USH1C, P2RX6, RPRM, SERPINB4, RAB25, TRIP13, NFE2, CD27, NID1, GJB6, IKBKE, PTGIS, SLC5A1, CTSE, PRICKLE2, UBE2C, GJC1, MMP15, P2RX7, IL2RA, IL2, DCX, ABCC9, CALML5, MET, BDNF, TRPV4, SFN, GRIN1, LYPD3, DSC2, DDN, RPE65, IL1A, SSTR3, DLX3, CYBA, SYNGAP1, ZBTB16, NR5A1, CCIN, LHCGR, INSM1, ERG, RRM2, RAD54B, GJB2, GFRA1, FGF8, CIDEC, CCK, JAM2, SOSTDC1, CCL7, CASP14, SPRR2A, DEPDC1, FSTL5, ETV4, SCTR, SH3BP5, UGT2B7, SNCA, RUNX1T1, H2AX, CKS2, SPA17, GABRR2, L1CAM, LAMB3, ERBB3, ANGPT1, ADRA1A, LRP4, E2F8, RLBP1, LMNB1, AKT3, BUB1, CLDN19, KIF15, PLN, PAK6, ACAP3, ACTA1, SHH, BLNK, PKP3, S1PR1, ESPL1, PITX1, CACNA1H, CABP1, LHX2, HILPDA, HSPB7, ATP1A3, RHAG, CRYAA, GABRR1, AHNAK, COL9A1, NR1D1, CTSS, MYOT, HNF4A, KLF1, SPC25, NR0B1, GINS4, ERBB4, P2RY2, MEIS2, MYL9, CAMK2A, NGFR, LEPR, FCGR3A, KISS1R, TNFRSF9, CLCA1, CEP55, CDH1, DUSP4, CYP2C9, SOCS2, KRT7, CALB1, TXNIP, ISG15, DCT, IQGAP2, STAT5B, DLG2, AKR1C4, SLC26A3, CTSV, SYK, PCK1, SPINT2, MFAP4, RUNX3, MCM10, CDH6, CSDC2, MUC7, MYOC, KIFC1, WNT7A, MFAP2, DST, ANGPTL1, RXFP4, ADAMTSL1, SH2D3A, BCL11A, AQP1, ARHGEF17, NGB, LIN28B, SKA3, TIMELESS, FANCA, ITIH3, GNA14, AVPR1B, ASB2, PDGFRB, PGLYRP4, ITGA8, MC4R, ABCA4, BOC, FLNC, GRM5, KCNMB1, HSPB6, CAMK2N2, KIF24, CXCL11, TLX1, NHERF1, TP73, COL9A2, RAP1GAP, ADCYAP1, ADRB3, GABRA4, PLEKHH2, NGF, CALD1, CDCA2, C1QA, STIL, UPK1B, PKMYT1, BCL2A1, CDX2, HSPB2, EDAR, TWIST2, TRIM63, BST2, FCGR1A, ABLIM3, WDR62, TFAP2A, SNAI2, LRP1, MSX1, EPHA1, SYNC, JPH2, AVPR1A, NRCAM, INS, F12, CDC20, MUC1, CAV1, EPHA8, PPP1R1B, EFNA2, CLPS, EPHA7, TFF1, PTGDR2, LAPTM4B, GLI2, TPM1, RCAN3, TGFB1I1, WWC1, SLC2A1, MMP3, FHAD1, LPP, FZD10, NCAM1, COL17A1, CTSK, AKAP13, ESRRG, UGT1A1, CD80, REM1, AGR2, CDCA5, AREG, IFNG, KDR, PLK1, UHRF1, AMPH, MECOM, CHMP4C, TPX2, FBN1, AIFM1, LIPF, NPY1R, EPCAM, TNS4, HTR2A, PAX5, MSI1, EZR, SLC26A9, HBZ, EDN2, MUC16, IRF6, ALK, HLA-DMB, ATP1B2, TRIM36, NTRK1, AURKA, IL1B, RYR2, OCLN, CAMKV, VIPR2, ITGB6, SMTN, MCM2, RAB27B, EPHB2, GCM1, CKAP2, SHCBP1, PDZK1, KLF4, ACKR2, OSBPL3, PBK, MYT1, GPC5, PTTG1, CDC45, TK1, AGTR1, EME1, THBS1, FAP, CCKBR, PLA2G2A, CTLA4, SOAT2, FABP2, NR0B2, LCN2, GJB3, CCR3, KRT1, CHEK1, EPHA5, VDR, RASD2, HJURP, TGFBR2, TSPAN1, NTRK3, SERPINA1, TNNC1, KIF23, CD79A, KIF11, S100A7, EDN3, ENPP1, CDH23, FGF9, KCNJ4, ADIPOQ, MAFA, F10, EBF3, CDK1, CA8, BLM, PRL, NEXN, TPSAB1, H2AC13, CHRNA1, RACGAP1, CASQ2, IL12RB2, TGM3, COL14A1, MKI67, TRDN, SCNN1G, WSB1, JCHAIN, KPNA2, PAX8, TNNT1, ADRA1D, ACTN2, TAGLN, GRIN2B, PRLR, BCL6, GRIA3, CNR1, CNTNAP1, MICAL3, RAD51AP1, SIX1, EDNRB, MYBL2, GABBR1, SCGB2A2, BMPR1B, CCL28, SERPINF1, RCVRN, CCR8, CENPA, H2BC11, BRIP1, FLI1, MYO10, ROS1, PDK4, PKP1, IGFBP6, DPP10, GRHL2, TRPV6, KCNG3, PHLDB2, KCNIP2, PGD, CAPG, NEDD4, TAL1, CLDN18, CD34, KIF18A, TBC1D1, FGF18, TNFSF11, IL23A, NDN, FZD9, GALNT3, H4C3, TACC1, TGFA, CKS1B, AOC1, TRPC3, CDH18, DUSP1, GAPDH, HNF1B, P2RY1, GNGT1, RBP4, CDC6, RASGRF1, TRIM71, ZWINT, CNKSR1, CCL8, CXCL10, COL4A6, CXCL9, PNLIPRP2, ROPN1, CYP7A1, PACSIN1, CDON, CCL5, CALR, CNTNAP2, PGM5, AQP2, H3C15, EFEMP1, CDC25A, RUNX1, ACTG2, PPP1R12B, OSR1, CHST4, GALNT15, MTUS2, NME1, PMCH, ANKS4B, PLS1, CALCA, CYP2B6, PLEKHB1, NUF2, IL16, INSRR, TMPRSS2, ADARB1, MPZ, RECQL4, SCEL, CTRB1, TSKS, SEMA3A, NDC80, CNGB1, DCN, MUC4, PRC1, ORC1, SOX18, TIMP2, SKA1, IRS4, RGR, LGR5, HABP2, ANPEP, IDH1, IL27, VAV1, PTH1R, SPP1, SIM2, PTTG2, MAF, S100A8, NKX2-5, FLNA, CCNE1, DLGAP5, SFTPD, PLA2R1, HIC1, BCL2L14, IRAG1, VTN, ITGB7, MST1R, IL1R2, EZH2, ADRB2, FHL1, ARHGAP31, ATRNL1, SDC1, MMRN1, E2F1, TEK, EIF4EBP1, HECW1, KIF22, NFASC, COL2A1, LAD1, RNF112, MELK, SFTPC, EGLN3, MT1G, FGF2, CP, RCC1, CD38, ITGA5, RMI2, FOXG1, CAMP, EFNA3, IL2RG, GATA1, ASPM, PCSK1, PTCH2, SERPIND1, RASL12, CENPE, KISS1, GINS1, CD300LF, COL26A1, GNAL, PTPN3, HSPB3, IFIT1, UPK1A, CXCL8, ANK1, MITF, TPM2, EPO, CENPH, CDT1, IL1RN, KRT18, S100A1, CD19, CDKN3, CLK1, ALPL, SCG3, FOXA2, TNF, H2AC20, EPHA3, PAX9, EBF1, TCL1A, TGM2, PLK4, TSHZ3, GPRASP1, FOXP3, KRT8, CDK5, NR4A1, SPRR1A, MAP4K1, SCGB1D2, PER1, ADORA1, UPK3B, ELANE, FZD5, B4GALT1, GDF5, F11R, CLDN7, PLEKHG6, GPR39, GNAO1, CSPG4, CENPU, FOXH1, CXCR3, ITPR1, NR2F1, KIF20A, FANCI, FOXM1, FXYD1, GH1, PTGFR, PSD, RECK, CDKN2A, KIF2C, AURKB, TYMS, PIGR, TNNI3, LRP2, TTK, EBP, BRCA2, ST14, GDF7, EREG, DDR2, PTK6, MUC20, UGT2B15, PAX2, MX1, SPRR1B, PDIA2, LIFR, NKX6-1, SYT1, GALR2, TBX3, PTGDR, PSMB10, CRYBB1, HMMR, PPP1CA, SLC5A5, KCTD1, ASF1B, HEYL, THBD, EEF1A2, NCAPG, GNB3, E2F2, NPR2, COMP, USP17L2, CACNB2
